Paper: PMC3896704
Gene lists read by software from the paper's tables and supplementary files (Rummagene). Names were converted to human gene symbols, whatever the organism studied; row order is not kept.

Column: 2040-2392-5-1.nxml--Gene
Caption: We identified 36 genes that had segregating SNVs in at least two families (Figure **2**)  Damaging, validated variants in genes previously implicated in ASD or other disorders in multiple familiesCEP290CSMD1FAT1SLIT3STXBP5
Genes (5): CEP290, CSMD1, FAT1, SLIT3, STXBP5
